Paper: PMC3407547
Source: Rummagene, which extracts columns of genes from supplementary tables. Genes are given as human symbols even where the study used another organism, and not in the table's order.

Column: v1.xml-Table_1-Unnamed_0
Genes (5): MAPK8 MST1 CDK2 DYRK1A SGK1
